Paper: PMC5863851
Gene lists read by software from the paper's tables and supplementary files (Rummagene). Names were converted to human gene symbols, whatever the organism studied; row order is not kept.

Column: 13058_2018_Article_946.nxml--Unnamed_0
Caption: SLC7A5 protein expression was significantly expressed in breast tumours with high Ki**6**  Correlation between SLC7A5 protein expression and other biomarkers in the discovery setBiomarkerc-MYCKi67P-mTORC1PIK3CASLC1A5GLUD1GLSPYCR1
Genes (24): GLUD1 GLS SLC7A7 GLUL SLC3A2 SLC7A6 MYC ATF4 SLC7A8 ALDH4A1 VEGFA PYCR1 SLC38A1 SLC38A5 SLC38A2 SLC38A3 SLC7A9 ALDH18A1 SLC1A5 SLC38A8 EPAS1 SLC38A7 PRODH SLC6A19

Column: 13058_2018_Article_946.nxml--SLC7A5_protein
Genes (5): SLC1A5 PIK3CA GLS PYCR1 GLUD1

Column: 13058_2018_946_MOESM3_ESM.docx-0-Gene_symbol
Caption: SLC7A5 was amplified in 0.**3**  Table S2. List of genes with copy number loss that was significantly associated with SLC7A5 deletion in the METABRIC and TCGA data. (DOCX 16 kb)
Genes (31): E2F4 ZFHX3 MAF MMP2 SIAH1 FBXO31 AMFR NQO1 CDH3 ATMIN ABCC11 CX3CL1 CDH13 RBL2 WFDC1 CDH1 USB1 PHLPP2 FANCA CDT1 WWOX CTCF MMP15 CYLD CBFA2T3 OSGIN1 NOL3 FOXF1 CBFB BCAR1 TERF2
